Paper: PMC6707279 (part 2 of 2)
Gene lists read by software from the paper's tables and supplementary files (Rummagene). Names were converted to human gene symbols, whatever the organism studied; row order is not kept.

Column: 41598_2019_48243_MOESM2_ESM.xls-coexpression_AK2_mRNA_expressio-Gene_Symbol
Caption: (LUAD) dataset and identified unique signatures for each AK (Fig. 1a and Supplementary Table **S1**)  Table S1
Genes (1052): AAK1 ABHD14A ABR ABRAXAS1 ABT1 ACOT1 ACOT2 ACOT4 ACOT8 ACTN1 ACTR10 ACYP2 ADAM10 ADGRA2 ADH5 ADK ADPRM ADPRS AFAP1 AHNAK AIP AK1 AKR7A2 ALG13 ALG14 ALG5 ALKBH7 ANAPC10 ANAPC11 ANAPC16 ANKRD11 ANKRD39 ANKRD46 ANKRD49 AP2A1 ARHGAP32 ARHGEF18 ARL16 ARL3 ARL6IP4 ARMCX6 ARPC3 ARPC5 ARRDC3 ARV1 ASAP1 ASB3 ASXL2 ATG10 ATL2 ATP5F1C ATP5F1E ATP5IF1 ATP5ME ATP5MF ATP5MG ATP5MK ATP5PB ATP5PD ATP5PF ATP5PO ATP6V0B ATP6V0E1 ATP6V1F ATP6V1G1 ATPAF1 ATRAID AUP1 AZIN2 BBIP1 BCAR1 BCAS4 BCL7C BET1 BLOC1S1 BLVRA BNIP1 BNIP3 BOD1 BOD1L1 BOLA1 BOLA3 BORCS8 BPHL BPNT1 BRD4 BRK1 BTF3 BTF3L4 BTG3 BUD31 C1D C1QBP CACYBP CALM2 CAMLG CAMTA1 CBL CBX3 CCDC167 CCDC59 CCDC71 CCNB1IP1 CCNC CCNG1 CCNH CCNQ CD46 CD63 CDC42 CDC42BPB CDK7 CDKL2 CDV3 CEP70 CETN3 CFAP36 CGRRF1 CHAC2 CHCHD1 CHCHD5 CHMP4A CHMP5 CIAO2B CINP CISD2 CISH CKLF CKS1B CKS2 CLIP2 CLMN CMC1 CMC2 CNBP CNEP1R1 CNIH1 CNIH4 CNOT8 COA1 COA3 COA5 COA8 COMMD1 COMMD10 COMMD3 COMMD5 COMMD6 COMMD7 COP1 COPS3 COPS4 COPS5 COPS9 COQ5 COQ6 COX11 COX14 COX16 COX18 COX20 COX4I1 COX5B COX6A1 COX7A2 COX7A2L COX7B COX7C COXFA4 CRB3 CRBN CRIPT CRYZ CRYZL1 CSK CSKMT CTNNBIP1 CUEDC2 CUTA CWC15 CWF19L1 CYB5A CYB5R1 CYC1 CYP2R1 CYTH1 DAD1 DALRD3 DAP3 DBI DCTN3 DCTPP1 DDOST DDX28 DEPDC4 DGUOK DHDH DHRS7B DIABLO DIP2B DMAC1 DMAC2L DNAJA2 DNAJB9 DNAJC19 DNAJC8 DOCK6 DPH3 DPH5 DPM1 DPM3 DPY30 DRAM2 DRG1 DST DTD2 DUSP11 DYNLT1 EAPP ECHDC3 ECHS1 ECI1 EEF1A1 EEF1AKMT1 EEF1B2 EEF1G EFNA1 EFNA4 EHMT1 EIF1AX EIF2B3 EIF2D EIF3E EIF3I EIF4E2 ELL3 ELOB ELOC ELP5 ELP6 EMC3 EMG1 EMILIN1 ENSA ENY2 EP300 EP400 EPB41L2 ERC1 ERH ERI3 ERLEC1 ETS1 EXOSC1 EXOSC7 FAM120B FAM204A FAM76A FARP2 FASTKD3 FAU FBXL5 FDX2 FIS1 FLOT1 FPGT FRG1 FRYL FUNDC2 GABARAP GABARAPL2 GADD45GIP1 GAS7 GBF1 GCHFR GEMIN2 GEMIN6 GET3 GGCX GGPS1 GIN1 GLG1 GLO1 GLRX3 GMPR2 GNG10 GNG11 GORAB GPN3 GPR160 GPX1 GPX4 GRB2 GSKIP GSTO1 GTF2B GTF2H2C GTF2H5 GTF3A GUK1 H3-3A HADH HAGH HAUS1 HAUS4 HAX1 HCFC1 HDAC3 HECA HEG1 HEMK1 HERC1 HIC1 HIGD1A HINT1 HINT2 HMGCL HMGN2 HNMT HNRNPC HNRNPM HNRNPUL2 HOPX HOXD1 HSBP1 HSCB HSD17B7 HSD17B8 HSDL2 HSPG2 HTRA2 HYKK IAH1 IER3IP1 IFI27L1 IFT20 IFT43 IGBP1 IGF2R IKZF5 IL17RA ILF2 ILKAP IMMP1L ING4 INTS12 IQSEC1 ISCA2 ITGB3BP ITPRIPL2 JAK1 JTB KANSL2 KBTBD3 KCNK6 KCTD6 KDF1 KGD4 KIF3B KLF13 KLHDC2 KLHDC8B KLHDC9 KMT2A KRCC1 KRTCAP2 LACC1 LACTB2 LAMB1 LAMTOR1 LAMTOR2 LAMTOR3 LAMTOR4 LAMTOR5 LATS1 LATS2 LBHD1 LCMT1 LIPT1 LRCH1 LRCH3 LRP1 LSM10 LSM2 LSM3 LSM6 LTA4H LUZP1 LYPLAL1 LYRM1 LYRM4 LZIC MAD2L2 MADD MAGT1 MAP3K4 MAP4K4 MAT2B MCEE MCRIP2 MCTS1 MDP1 MEA1 MEAF6 MECR MED11 MED18 MED19 MED28 MED30 MED31 MED7 MED8 MEMO1 METTL18 MGMT MICAL3 MICOS10 MICU2 MIER1 MINDY2 MINK1 MLX MLXIP MMAB MOCS2 MORF4L2 MOSPD1 MPC1 MPG MPP7 MRFAP1L1 MRPL1 MRPL11 MRPL13 MRPL14 MRPL16 MRPL17 MRPL20 MRPL21 MRPL22 MRPL24 MRPL27 MRPL32 MRPL33 MRPL39 MRPL40 MRPL43 MRPL48 MRPL49 MRPL50 MRPL52 MRPL53 MRPL54 MRPL55 MRPL57 MRPL58 MRPS14 MRPS15 MRPS18B MRPS18C MRPS21 MRPS23 MRPS33 MRPS6 MRPS7 MRTFA MRTO4 MSRB2 MTFR1L MTHFD2L MTLN MTX2 MYCBP MYCBP2 MYH9 MYL12B MYL6 MYNN MYO18A MYO5A MYO5B MYO9B NAA10 NAA38 NAPSA NAXE NCOA1 NCOA6 NDFIP1 NDUFA1 NDUFA11 NDUFA12 NDUFA13 NDUFA2 NDUFA5 NDUFA6 NDUFA7 NDUFAB1 NDUFAF2 NDUFAF6 NDUFAF7 NDUFB1 NDUFB10 NDUFB2 NDUFB3 NDUFB5 NDUFB6 NDUFB7 NDUFB8 NDUFB9 NDUFC1 NDUFS3 NDUFS4 NDUFS5 NDUFV2 NEDD8 NEK1 NENF NFU1 NHP2 NIN NINJ2 NIPSNAP3A NIT1 NIT2 NKIRAS1 NKX2-1 NME1 NME6 NPC2 NPM1 NPM3 NPRL2 NR2C2AP NRL NSA2 NSL1 NSMCE1 NSMCE2 NSUN4 NTAQ1 NTHL1 NTPCR NUBP1 NUBP2 NUDCD2 NUDT12 NUDT16L1 NUDT5 NUP62 NUTF2 NXT1 OMA1 ORC4 ORMDL2 OSER1 OSGEP OST4 OSTC OXSM PAIP2 PALM2AKAP2 PAM16 PARK7 PCBD1 PCGF1 PCNP PDGFB PDHB PDRG1 PDZD11 PEAK1 PEF1 PEX11B PEX13 PEX19 PEX2 PFDN1 PFDN4 PFDN5 PFDN6 PGRMC1 PHACTR2 PHB1 PHF11 PHF5A PHPT1 PHRF1 PIEZO1 PIGC PIGF PIGY PIK3C2B PIP5K1C PIP5KL1 PITHD1 PLBD2 PLCXD2 PLEC PLGRKT PLXNB2 PMF1 PMM1 PMVK POC5 POLE3 POLE4 POLG POLR1C POLR1D POLR1H POLR2C POLR2D POLR2F POLR2G POLR2H POLR2K POLR2L POLR3K POMGNT1 PON3 POP5 PPA1 PPA2 PPCS PPIA PPIAL4C PPIAL4G PPIE PPIH PPIL3 PPP1R8 PPP2CA PPP2R5A PPP4C PPP6R1 PPT1 PRADC1 PRDX2 PRDX3 PRDX4 PRDX5 PRELID1 PRELID3B PRKAG1 PRKCH PRKD2 PRKRA PRR12 PSMA1 PSMA3 PSMA4 PSMA5 PSMA6 PSMA7 PSMB1 PSMB4 PSMC6 PSMD10 PSMD13 PSMD6 PSMD9 PSME1 PSTK PTMA PTPMT1 PTPN21 PTRHD1 PUS10 PYCR2 RAB33B RABIF RACK1 RANGRF RAPGEF1 RASA3 RBBP4 RBKS RBM3 RBMX RBMX2 RBX1 RCHY1 RER1 RFESD RFX7 RFXANK RHEB RHOT1 RILP RIPOR1 RMDN2 RNF113A RNF139 RNF14 RNF181 RNF19B RNF25 RNF5 RNF7 RNFT1 ROMO1 RPA2 RPAIN RPL10 RPL10A RPL11 RPL12 RPL13A RPL14 RPL15 RPL17 RPL18 RPL18A RPL21 RPL23 RPL23A RPL24 RPL26 RPL26L1 RPL27 RPL27A RPL29 RPL30 RPL31 RPL32 RPL34 RPL35 RPL35A RPL36 RPL36AL RPL37A RPL38 RPL39 RPL41 RPL5 RPL7A RPL8 RPL9 RPLP1 RPLP2 RPP25L RPS10 RPS11 RPS12 RPS13 RPS14 RPS15A RPS16 RPS18 RPS20 RPS21 RPS23 RPS24 RPS25 RPS27A RPS29 RPS3 RPS3A RPS4X RPS5 RPS6 RPS7 RPS8 RPS9 RPSA RPSA2 RRP8 RSL24D1 RUSC2 RWDD1 RWDD2B S100A13 SAP18 SAR1B SARNP SCAF1 SCNM1 SCOC SDCCAG8 SDF2 SDHAF2 SDHAF3 SDHAF4 SDHB SDHC SEC14L1 SEC61B SELENOF SELENOK SELENOT SELENOW SENP8 SERF1A SERP1 SETD4 SETD9 SETMAR SF3B5 SF3B6 SFT2D1 SFTA2 SH2B3 SIK3 SIRPA SIRT4 SIVA1 SKIC8 SKP1 SLC12A6 SLC25A26 SLC25A33 SLC25A38 SLC25A4 SLC25A5 SLC36A1 SLC38A7 SLC50A1 SLIRP SMCR8 SMDT1 SMG6 SMIM1 SMIM11 SMIM12 SMIM26 SMIM7 SNAPIN SNRNP25 SNRNP40 SNRPC SNRPD2 SNRPE SNRPG SNX11 SNX19 SOD1 SOS1 SP2 SPATA24 SPCS1 SPTAN1 SPTBN1 SRA1 SREK1IP1 SRGAP1 SRP14 SRP19 SRP9 SRSF10 SRSF3 SRSF7 SS18L2 SSH1 SSH2 SSNA1 SSR2 SSR4 SSU72 ST3GAL5 STARD13 STK10 STK16 STK32A STK4 STOML2 STX10 STX5 STX8 STXBP5 SUB1 SUCLG1 SUMO1 SUPT4H1 SURF1 SVBP SWI5 SYF2 SYNJ2 TADA1 TAF12 TAF7 TAF9 TAGLN2 TATDN1 TATDN3 TBC1D1 TBC1D2B TBCA TCAIM TCEA3 TCEAL8 TEFM TET3 TEX264 TFB2M TGFBRAP1 THAP3 THOC7 THYN1 TIMM10 TIMM17A TIMM8A TIMM8B TIMM9 TIMP2 TIPRL TLN1 TLR6 TMA7 TMEM101 TMEM125 TMEM126A TMEM126B TMEM127 TMEM128 TMEM134 TMEM141 TMEM14B TMEM14C TMEM165 TMEM177 TMEM179B TMEM18 TMEM183A TMEM203 TMEM208 TMEM219 TMEM223 TMEM243 TMEM256 TMEM258 TMEM42 TMEM50A TMEM50B TMEM59 TMEM60 TMEM62 TMEM70 TMEM9 TNRC6B TNS3 TOMM20 TOMM5 TOMM6 TP53RK TPMT TPT1 TRA2A TRAM1 TRAM2 TRAPPC13 TRAPPC2L TRAPPC3 TRAPPC4 TRAPPC5 TRIAP1 TRIM56 TRIP12 TRMT10A TRMT112 TRMT13 TRNAU1AP TRPT1 TRUB2 TSEN15 TSLIG1 TSNAX TSTD1 TTC1 TTC7A TTC9C TUSC2 TXN2 TXNDC17 TXNDC9 TXNL1 UBA3 UBAP1 UBE2A UBE2B UBE2D2 UBE2D3 UBE2E1 UBE2N UBE2W UBL5 UBR4 UNC50 UQCC2 UQCC3 UQCC5 UQCR10 UQCR11 UQCRB UQCRH UQCRHL UQCRQ UROD UROS USE1 USF1 USP47 UTP11 UXT VAMP4 VAMP5 VAMP8 VBP1 VKORC1 VMP1 VPS29 WBP1 WDR74 WDR83OS WFDC2 XTBD1 YAE1 YAF2 YLPM1 YPEL5 YRDC YTHDF2 ZC3H13 ZC3H4 ZCCHC10 ZCCHC17 ZCCHC9 ZDHHC14 ZFAND6 ZMIZ1 ZNF140 ZNF32 ZNF354A ZNF407 ZNF410 ZNF511 ZNF555 ZNF592 ZNF593 ZNF627 ZNF684 ZNF691 ZNF827 ZNHIT1 ZNHIT3 ZNRD2 ZRANB2 ZSCAN31 ZSWIM7 ZZEF1

Column: 41598_2019_48243_MOESM2_ESM.xls-coexpression_AK3_mRNA_expressio-Gene_Symbol
Caption: (LUAD) dataset and identified unique signatures for each AK (Fig. 1a and Supplementary Table **S1**)  Table S1
Genes (123): ABRAXAS1 ADPRM AHDC1 ALG5 ARL14EP ARL5A ASNSD1 ATAD3A ATXN2L AUH AZI2 BAG1 BBS10 BLOC1S6 BRD10 CAAP1 CAMLG CCDC137 CCNG1 CDC37L1 CDK11B CHMP5 CHURC1 CLSTN1 CRBN CYB5R4 DCAF10 DENND4C DMAC1 EEF1A1 EEF1B2 EIF3E FBRS FBXL19 FBXL3 FBXL5 FUS GDI2 GRHPR GTF3C1 HGS ICE2 IGBP1 IKZF5 ISCA1 JAK2 KANK1 KDM4C KGD4 KLHL9 LNX2 MAD1L1 MAP3K11 MAP7D1 MCEE MICU2 MLLT3 MTMR6 N4BP2L2 NIPSNAP3A NOC2L NUDC PDE12 PIGY PLGRKT PLPP6 POLR1D PPA1 PPA2 PPP3CB PTBP1 PUM3 RANBP6 RCC2 RCHY1 RCL1 RIC1 RNF40 RPL10A RPL15 RPL17 RPL5 RPL7A RPS12 RPS13 RPS14 RPS18 RPS3A RPS5 RPS6 RPS8 RPSA RPSA2 RRAGA SACM1L SART1 SEPTIN9 SETD1A SHLD2 SLC25A38 SMAD4 SNAPC3 SPATA6L SPNS1 STK17B SUCLG2 TANK TCAIM TELO2 TENT2 TIFA TPT1 TRNT1 UBAP1 UHRF2 VPS36 ZBTB17 ZBTB5 ZBTB6 ZCCHC7 ZDHHC21 ZNF668 ZNG1A

Column: 41598_2019_48243_MOESM2_ESM.xls-coexpression_AK4_mRNA_expressio-Gene_Symbol
Caption: (LUAD) dataset and identified unique signatures for each AK (Fig. 1a and Supplementary Table **S1**)  Table S1
Genes (1026): ABCE1 ABHD10 ABRACL ACAT2 ACSS1 ACTL6A ACTR10 ACTR3 ACTR6 ADGRD1 ADGRF5 ADM ADSL AGMAT AGPS AHCY AHCYL2 AHSA1 AKIRIN2 ALDOA ALKBH2 ALYREF ANAPC10 ANAPC5 ANAPC7 ANKIB1 AP1AR AP1S1 AP2M1 AP2S1 AP3S1 AQP3 ARAP1 ARHGAP11A ARHGEF1 ARHGEF11 ARHGEF17 ARL1 ARL6 ARL6IP1 ARL6IP6 ARMC1 ARMC10 ARMC8 ARPC1A ARPC2 ARPC3 ARPC5 ASF1B ASNS ASPH ATAD2 ATG12 ATG3 ATG5 ATL3 ATP11A ATP13A3 ATP2C1 ATP5F1B ATP5F1C ATP5MC3 ATP5MF ATP5PB ATP6V1F AUNIP AURKA AURKB AVL9 AZIN1 B3GALNT1 B3GNT5 B3GNT8 BBS1 BCAS2 BCCIP BCL10 BEND6 BICDL2 BICRAL BIRC5 BLTP1 BMAL2 BOD1 BOLA3 BORA BRI3BP BRIX1 BTBD9 BTF3L4 BUB1 BUB1B BUB3 BUD31 BZW1 C2CD2L CACNA2D2 CACYBP CALCOCO1 CALU CAPZA1 CAPZA2 CARF CASP3 CBX3 CCDC167 CCDC59 CCDC90B CCL7 CCL8 CCNA2 CCNB1 CCNB2 CCNC CCNE2 CCNQ CCT4 CCT5 CCT7 CCT8 CD302 CD58 CDC20 CDC25A CDC25C CDC27 CDC45 CDC6 CDCA2 CDCA3 CDCA4 CDCA5 CDCA8 CDCP1 CDK1 CDK2 CDK8 CDKN3 CELF2 CENPA CENPH CENPI CENPK CENPL CENPM CENPN CENPP CENPQ CENPU CENPW CEP20 CEP55 CEP57L1 CFAP221 CGNL1 CHAC2 CHCHD3 CHEK1 CHMP2B CIP2A CIRBP CISD2 CKAP2 CKAP2L CKLF CKS1B CKS2 CLDN12 CLDND1 CLEC16A CLIC1 CMC2 CMSS1 CNBP CNIH1 CNNM3 CNOT9 CNTROB COA7 COA8 COMMD2 COMMD8 COPS3 COPS6 COPS8 COQ3 COQ5 CORO1C COX16 COX6A1 COX7A2 COX7B CPOX CPSF4 CRY2 CSE1L CTDSP1 CTNNAL1 CYB5R4 CYC1 CYCS CYRIB DAD1 DAPK2 DARS1 DBF4 DBR1 DCAF13 DCBLD2 DCK DCTN3 DCTPP1 DCUN1D1 DCUN1D5 DDIAS DDX47 DEFB135 DEK DENR DEPDC1 DEPDC1B DERA DEXI DFFA DGCR2 DGUOK DHX36 DIABLO DKC1 DLC1 DLGAP5 DNAJC8 DNAJC9 DNTTIP1 DNTTIP2 DOCK9 DPH3 DPM1 DPY19L4 DR1 DRAP1 DRG1 DSCC1 DSN1 DSTYK DTL DTYMK DUS4L DUSP11 DYNLL1 EBNA1BP2 ECE2 ECT2 EED EIF2A EIF2B1 EIF2S1 EIF2S2 EIF3I EIF3M EIF4E EIF5A2 EIF5AL1 ELOVL6 ELP5 EMC9 EMG1 EMP2 ENO1 ENOPH1 ENTREP1 ENY2 EPAS1 EPB41L4A ERCC6L ERGIC2 ERH ERO1A ESCO2 ESPL1 ESRP2 EVPL EXOSC2 EXOSC3 EXOSC8 EZH1 EZH2 FABP5 FAF1 FAM162A FAM216A FAM3C FANCB FANCG FANCI FARSB FBL FBXL4 FBXO17 FBXO30 FBXO32 FBXO45 FBXO5 FBXW4 FEN1 FNTA FRAT1 FRG1 FRRS1 FUCA2 FYCO1 FYTTD1 G3BP1 GABPB1 GABRQ GAPDH GART GAS2L3 GATC GBE1 GCLM GFM1 GINS1 GINS2 GINS3 GINS4 GLA GLMN GLRX3 GLRX5 GMFB GMNN GMPS GNA14 GNAI3 GNG10 GOLGA7 GOLT1B GPATCH2L GPD1L GPI GPN1 GPN3 GPR87 GRPEL1 GRPEL2 GSKIP GSTM3 GSTO1 GTF2B GTF2E1 GTF2H1 GTF2H3 GTF3C3 GTPBP10 GTPBP8 GTSE1 GYG1 H2AZ1 HAT1 HAUS1 HAUS2 HAUS6 HBS1L HCCS HDDC2 HEBP2 HELLS HIF1A HIGD1A HILPDA HJURP HMCES HMGB2 HMGN4 HMMR HNRNPC HNRNPLL HPDL HPRT1 HPS3 HSP90AA1 HSPA13 HSPA14 HSPA8 HSPD1 HSPE1 ICAM5 IFI27L2 IFRD1 IFT140 IFT52 IKBIP IL36B IL6R INTS13 IRF2BP2 ISY1 ITGA9 ITGB1BP1 ITGB3BP JMJD7-PLA2G4B KANK2 KANSL2 KATNA1 KDM6B KIF18A KIF1C KIF20A KIF2C KIF4A KIF4B KNSTRN KPNA1 KPNA2 KPNA4 KREMEN2 KRR1 LAMB2 LAMTOR4 LDB1 LDHA LIMD1 LMBR1 LMF1 LNPK LOX LRR1 LRRC27 LRRC40 LRRC42 LSG1 LSM12 LSM2 LSM3 LSM5 LSM6 LSM8 LYAR LZIC MACROH2A1 MAD2L1 MAGOH MALL MAPK6 MAPKAPK5 MARF1 MBD4 MCM10 MCM2 MCM4 MCM6 MCM7 MCMBP MCUB MDH1 ME1 MED26 MED28 MED30 MED6 MEF2D MEGF6 MELK MEST METAP1 METTL2A METTL2B METTL5 METTL8 MFN1 MIMS1 MITD1 MIX23 MLF1 MLPH MMADHC MNAT1 MOB1A MOB4 MORF4L2 MPHOSPH6 MRPL1 MRPL11 MRPL13 MRPL15 MRPL17 MRPL3 MRPL30 MRPL35 MRPL37 MRPL39 MRPL42 MRPL44 MRPL47 MRPL51 MRPL52 MRPS10 MRPS12 MRPS18C MRPS22 MRPS23 MRPS30 MRPS33 MRPS7 MRTO4 MSANTD3 MTBP MTCH2 MTERF1 MTERF3 MTFP1 MTFR2 MTHFD1 MTHFD2 MTIF2 MUC1 MXD4 MYL6 MYNN MZT1 NAA10 NAA15 NAA20 NAA50 NABP2 NAPSA NBN NCAPG NCAPG2 NCAPH NCK1 NDC1 NDC80 NDUFA12 NDUFA9 NDUFAB1 NDUFAF4 NDUFB1 NDUFB3 NDUFB4 NDUFB5 NDUFB6 NEDD4L NEDD8 NEIL1 NEIL3 NEK2 NEK8 NELFE NFU1 NICN1 NIFK NIP7 NISCH NIT2 NKX2-1 NMD3 NME1 NMI NOCT NOL11 NOP16 NPM1 NRAS NSMCE2 NSUN3 NTAN1 NUAK2 NUDCD1 NUDT2 NUF2 NUMA1 NUP205 NUP35 NUP37 NUP54 NUSAP1 NXF1 OIP5 OLA1 OPA1 ORC1 ORC4 ORC5 ORC6 ORMDL2 OSER1 OSTC OTUD6B P4HA1 PA2G4 PAICS PAK1IP1 PAK2 PARL PARM1 PARPBP PBK PBXIP1 PCLAF PCMT1 PCNA PCNP PCYT1A PDCD10 PDCD2 PDE4A PDK1 PDK3 PDRG1 PDSS1 PDZD11 PERP PEX3 PFDN4 PFKFB4 PFKP PFN2 PGAM1 PGAM4 PGAM5 PGK1 PGM1 PGM2 PGM3 PHB1 PHF5A PIMREG PIP4P2 PKM PLEK2 PLGRKT PLK1 PLK4 PLOD2 PLSCR1 PMAIP1 PNMA1 PNO1 PNP PNPLA8 POC1A POC1B POLE2 POLE3 POLE4 POLQ POLR2D POLR2H POLR2K POLR3G POP1 POP7 POPDC3 POT1 PPAT PPHLN1 PPID PPIH PPP1CC PPP1R2 PPP1R2B PPP2CA PPP4C PRC1 PRELID1 PRELID3B PRIM1 PRKAB2 PRMT3 PRMT5 PRPF4 PRPS1 PRR11 PRTFDC1 PRXL2C PSMA1 PSMA2 PSMA3 PSMA5 PSMA7 PSMB1 PSMB2 PSMB8 PSMB9 PSMC2 PSMC4 PSMC6 PSMD10 PSMD12 PSMD13 PSMD14 PSMD2 PSMD8 PSMD9 PSME1 PSME2 PSRC1 PTDSS1 PTGES3 PTPRE PTPRU PTTG1 PWP1 PYGL RAB32 RAB40C RAB7A RACGAP1 RAD18 RAD51 RAD51AP1 RAD54B RAD54L RAE1 RALB RAN RANBP1 RAP1GDS1 RAP2C RAPGEF2 RARS1 RARS2 RBBP7 RBBP8 RBPMS RDH11 RECQL RFC2 RFC3 RFC4 RFC5 RFTN1 RFX1 RGS20 RHEBL1 RHOBTB2 RHOC RINT1 RIPK2 RIPPLY2 RNASEH1 RNASEH2A RNF149 RNF34 RNF7 ROMO1 RPA3 RPAP2 RPE RPEL1 RPF2 RPL35A RPL39 RPL39L RPN1 RPP30 RPP40 RPS6KA2 RRM1 RRM2 RSRC1 RUMY2 RUVBL1 RWDD1 RYK S100A10 SACK1B SACK1D SAP30 SCAPER SDHAF3 SDHB SEC22A SELENBP1 SELENOF SELENOT SEPTIN4 SERBP1 SF3A3 SF3B5 SF3B6 SFR1 SFTPB SFXN1 SGO1 SGO2 SHCBP1 SHE SHROOM4 SIDT2 SIVA1 SKA1 SKA3 SKI SLBP SLC15A4 SLC16A1 SLC25A13 SLC25A24 SLC25A40 SLC2A1 SLC33A1 SLC35E2B SLC35G2 SLC38A10 SLIRP SMAGP SMG6 SMIM12 SMIM8 SMN2 SMNDC1 SMS SNAPC1 SNED1 SNRNP27 SNRNP40 SNRPA1 SNRPB SNRPC SNRPD1 SNRPD2 SNRPF SNRPG SNW1 SNX29 SNX3 SNX31 SNX7 SOST SPAG4 SPC25 SPDL1 SPP1 SRPRB SRSF3 SRSF7 SRSF9 SSBP1 SSR3 STAMBP STARD3NL STEAP1 STIL STMN1 STOML2 STRAP STXBP5L SUB1 SUMO1 SUMO2 SUV39H2 SYNE1 TACO1 TAF9 TBC1D17 TBC1D23 TBC1D31 TBCA TBCCD1 TBP TBPL1 TCP1 TDG TDP2 TDRP TEFM TESMIN TEX30 TFAM TFG TGFBI THOC3 TIMM10 TIMM8A TIMM9 TIMMDC1 TIPIN TIPRL TK1 TLR5 TMA16 TMEM106C TMEM125 TMEM14A TMEM171 TMEM182 TMEM185B TMEM263 TMEM38B TMEM39A TMEM63A TMLHE TMPO TMPRSS2 TMSB10 TMX1 TNNT1 TNRC18 TNS1 TNS2 TOM1L2 TOMM22 TOMM5 TOMM70 TOP2A TOPBP1 TPI1 TPM3 TPRKB TPX2 TRA2B TRAIP TRAPPC12 TRIAP1 TRIM59 TRIP13 TRMT10C TROAP TRPC1 TSC2 TSC22D2 TSN TTC4 TTC5 TTK TTL TUBA1B TUBA1C TUBA4A TWF1 TXNDC11 TXNDC9 TXNRD1 TYMS UBA2 UBA6 UBE2A UBE2C UBE2D2 UBE2D3 UBE2E1 UBE2F UBE2L6 UBE2N UBE2NL UBE2S UBE2T UBE2V2 UBL4A UBTD1 UCHL3 UCK2 UMPS UNG UQCRH UQCRHL USP1 USP15 USP54 UTP11 UTP18 UTP6 UXT VAMP2 VBP1 VDAC1 VDAC3 VMA12 VMA21 VPS29 VPS33A VRK1 VRK2 VTA1 WDR12 WDR43 WDR53 WDR6 WDR75 WDR76 WDTC1 WSB2 WTAP WWP2 XPC XPO1 XRCC2 YAF2 YBX1 YPEL3 YRDC YWHAE YWHAG YWHAQ YWHAZ YY1 ZBTB4 ZC3H15 ZC3H7A ZC3H8 ZC3HC1 ZCCHC14 ZCCHC17 ZCCHC9 ZCRB1 ZDHHC1 ZFAND2A ZNF267 ZNF276 ZNF33A ZNF367 ZNF410 ZNF444 ZNF488 ZNF500 ZNF639 ZNF672 ZNHIT1 ZNHIT3 ZP3 ZPR1 ZWILCH ZWINT

Column: 41598_2019_48243_MOESM2_ESM.xls-coexpression_AK5_mRNA_expressio-Gene_Symbol
Caption: (LUAD) dataset and identified unique signatures for each AK (Fig. 1a and Supplementary Table **S1**)  Table S1
Genes (233): ACKR4 ACRV1 ACTL6A ACYP1 ADGRB3 AGMO ALDH1A1 ALKAL1 AMER2 ANKRD30B ANKRD40CL AP3M2 APOBEC1 ARL14 ART5 ASCL2 ASH2L ASPDH ASTN2 ATOH1 AVIL AVPR1A AVPR1B AXDND1 B3GNT2 BAG4 BRF2 BTF3L4 CA14 CADPS CALHM3 CAMKV CCM2L CD58 CHN2 CHODL CHP2 CHST4 CHSY3 CIDEC CLCN1 CLVS2 CPB1 CSN2 CST9 DAB1 DEPDC1B DLEU7 DPH2 EIF4A2 ERI3 EYA1 FABP1 FABP2 FAM124A FAM3D FAM81A FGGY FOXI1 FRRS1 FSD1 GABRP GFI1B GIPC2 GJB4 GJC3 GLI3 GLIS1 GLT1D1 GOLGA7 GPM6A GPRC5B GRM1 GTF2A2 GYS2 HAUS1 HCK HENMT1 HEPACAM2 HES6 HIGD1A HMGCS2 HMX2 HMX3 HOXC5 HOXD13 HPDL HS6ST3 HSD17B2 HTR3C HTR3E IFNA6 IGSF11 IL1R2 IL25 IMP4 INPP5B IRAG2 ISM2 KALRN KCNH5 KCNIP4 KCNJ14 KCNJ4 KCTD1 KTI12 LGALS4 LIMA1 LRRC17 LRRC19 LSM1 MACROH2A2 MAGOH MAST2 MC5R MIA MMP16 MOGAT3 MORC1 MRPL37 MS4A12 MSTN MT3 MUTYH MYB MYCBP MYO7B MYOD1 NAT8 NCBP2AS2 NDC1 NKX6-3 NOBOX NPY2R NR1I2 NREP NTF3 NUDT11 NXPH4 OLIG3 OR10A7 OR11H1 OR14A16 OR14J1 OR2C3 OR2M3 OR2T33 OR2T8 OR2W3 OR5M9 OXGR1 PAIP1 PDZK1 PEX5L PIRT PLP1 PLPPR5 POLB POU2AF3 POU2F3 POU5F1B PPARG PPEF2 PPM1H PPP1R1A PRMT6 PRPF38A PRPS2 PSD2 RAPGEF4 RASD2 RASSF6 RBM38 REG4 RGS13 RIC8B RLF ROPN1 RTL9 RXYLT1 RYK SAG SEMG1 SF3A3 SGCG SH2D6 SH2D7 SIGLEC15 SLC12A1 SLC17A6 SLC25A48 SLC3A1 SLC6A15 SLC9B2 SNRPD1 SPIC SPSB4 SRL TAFA3 TAL2 TAS2R60 TAT TBCCD1 TCF15 TEX101 TFAP2B TFF2 TMEM69 TMSB15A TMSB15B TOE1 TRDN TRIM58 TRPM5 TSN UBE2QL1 UBTFL1 UGT2A1 UGT2A3 UQCRH UQCRHL VDAC3 VSNL1 VSTM5 WDR44 XRCC4 YBX1 ZFP69B ZNF488 ZNF519 ZNF679 ZNF735 ZNF804B

Column: 41598_2019_48243_MOESM2_ESM.xls-coexpression_AK7_mRNA_expressio-Gene_Symbol
Caption: (LUAD) dataset and identified unique signatures for each AK (Fig. 1a and Supplementary Table **S1**)  Table S1
Genes (577): ABCA13 ABCA5 ABHD12B ABHD6 ABRA ACSBG1 ACTC1 ACTG2 ACTN2 ADGB ADGRA1 AGBL2 AGBL4 AK8 AK9 AKAP14 ALMS1 ALOX15 ANGPTL5 ANKFN1 ANKK1 ANKMY1 ANKRD42 ANKRD45 ANKRD66 ANKUB1 APBB1 APOBEC4 APPL2 AQP10 ARHGAP39 ARHGEF37 ARL6 ARMC2 ARMC3 ASCL3 ASPA ATP1A2 ATP6V1G3 B9D1 B9D2 BAIAP3 BBOF1 BBS1 BBS5 BCAS3 BCO2 BEST4 BMP15 BPIFB1 BTG4 C1QTNF8 C6 CACNG6 CAPS CAPS2 CAPSL CASQ2 CASZ1 CATIP CATSPERD CC2D2A CCDC121 CCDC13 CCDC146 CCDC148 CCDC157 CCDC17 CCDC170 CCDC181 CCDC184 CCDC191 CCDC30 CCDC33 CCDC39 CCDC40 CCDC60 CCDC74A CCDC74B CCDC78 CCDC81 CCDC88C CCDC89 CCP110 CD164L2 CD200R1L CDC14A CDHR3 CDHR4 CDK20 CDS1 CEP126 CEP162 CEP19 CEP83 CES4A CETN2 CFAP100 CFAP126 CFAP144 CFAP184 CFAP210 CFAP221 CFAP251 CFAP263 CFAP43 CFAP44 CFAP45 CFAP47 CFAP52 CFAP53 CFAP57 CFAP58 CFAP61 CFAP65 CFAP69 CFAP70 CFAP73 CFAP74 CFAP91 CFC1B CHP2 CHRNA10 CHST6 CHST9 CIBAR2 CIMAP1B CIMAP3 CIMIP2B CIPC CLDN16 CLEC19A CLHC1 CLMN CLXN CMA1 CNGA4 CNN1 CNTF CNTRL CORO2B CRACDL CRISP2 CROCC CSPP1 CTXN1 CYB5D1 CYP2A13 CYP2F1 DAW1 DCDC1 DCDC2B DEFB124 DENND6B DES DLEC1 DMD DNAAF1 DNAAF10 DNAAF11 DNAAF19 DNAAF3 DNAAF4 DNAAF6 DNAH1 DNAH10 DNAH12 DNAH2 DNAH3 DNAH5 DNAH6 DNAH7 DNAH9 DNAI1 DNAI2 DNAI3 DNAI4 DNAI7 DNAJA4 DNAJB13 DNAJC27 DNAL1 DNALI1 DRC1 DRC10 DRC11 DRC12 DRC2 DRC3 DRC5 DRC7 DRC9 DTHD1 DUOX1 DUSP18 DUSP19 DYDC1 DYDC2 DYNC2H1 DYNC2LI1 DYNLRB2 DYNLT2B DYNLT4 DYNLT5 DZANK1 DZIP1L DZIP3 ECT2L EFCAB10 EFCAB12 EFCAB6 EFHB EFHC1 EFHC2 ENKD1 ENKUR EPPIN ERICH3 FAM107A FAM13C FAM174A FAM216B FAM227B FAM229B FAM47E FAM81B FANK1 FBXO15 FBXO36 FBXW10 FBXW9 FGF14 FHAD1 FKBP6 FLACC1 FOXJ1 FRMPD2 FSD1L FSIP1 FUZ FXYD1 GABRG1 GAS2L2 GIPR GLB1L GLIPR1L2 GP5 GP9 GPR135 GPR162 GRIN3B GRM7 GSTA3 GUCY2F H2BC26 HEMGN HIPK1 HPSE2 HSPB6 HYDIN ICA1L IFT122 IFT140 IFT172 IFT27 IFT38 IFT46 IFT54 IFT56 IFT70A IFT74 IFT88 IGSF10 IK IL5RA INTU IQCH IQCK IQUB ITGA7 ITGA8 KATNAL2 KATNIP KCNA5 KCNE1 KCNH3 KCNJ16 KCNMB2 KCNRG KDM8 KIF17 KIF19 KIF24 KIF27 KIF3A KIF6 KIF9 KLHL32 KLHL6 KNCN LCA5 LCA5L LDB3 LDLRAD1 LEKR1 LGI4 LKAAEAR1 LMNTD1 LMOD1 LOC728392 LPAR3 LPO LRGUK LRP2BP LRRC10B LRRC18 LRRC23 LRRC27 LRRC34 LRRC4 LRRC43 LRRC46 LRRC49 LRRC56 LRRC71 LRRC73 LRRC74B LRRIQ1 LRRIQ3 LRTOMT LZTFL1 MAB21L1 MAK MAP1A MAP3K19 MAP6 MAPK10 MAPK15 MAPK8IP1 MAPRE3 MARCHF10 MDH1B MEIG1 MINDY4 MIPEP MKS1 MNS1 MOBP MORN1 MORN2 MORN3 MORN5 MPL MROH9 MS4A8 MUC7 MUSTN1 MYCBPAP MYCT1 MYH11 MYOC MYOCD NEK1 NEK10 NEK11 NEK5 NELL2 NHLRC4 NLRP14 NMBR NME5 NME9 NOXRED1 NPHP1 NSUN7 NTN1 NTRK3 NWD1 NXF2B ODAD1 ODAD2 ODAD3 ODAD4 OR1M1 OR2T10 OR6C76 OSBPL6 OSCP1 PACRG PALMD PAX1 PCDHB1 PCYT1B PDE8B PI16 PIH1D2 PLAC9 PLEKHG7 PLEKHS1 PLPPR3 PMP2 PPIL6 PPOX PPP1R36 PPP1R42 PRB1 PRB2 PRB3 PRB4 PRH1 PRH2 PRPH PRR18 PRR29 PRR4 PRRT3 PTCH2 PTPRT PTRH1 PZP RAB36 RABL2A RABL2B RBM20 RBM24 RFX2 RFX3 RGS22 RIBC1 RIBC2 RIIAD1 RNASE8 ROPN1L RP1 RPGR RPGRIP1L RSPH1 RSPH10B2 RSPH14 RSPH3 RSPH4A RSPH9 RYR3 SAMD15 SAXO2 SAXO4 SCARA5 SCGB1A1 SCN11A SCN4B SCRG1 SEC14L3 SERPINB11 SERPINB13 SERPINI2 SIAH3 SLC13A4 SLC22A4 SLC23A1 SLC44A4 SLC6A16 SLC9C2 SMR3A SNTN SOX10 SPA17 SPAG1 SPAG16 SPAG17 SPAG6 SPAG8 SPATA17 SPATA18 SPATA33 SPATA4 SPATA6 SPATS1 SPEF1 SPEF2 SRD5A2 SRGAP3 SSUH2 ST6GALNAC2 STATH STK33 STOML3 STOX1 STPG1 SYNGAP1 SYNM SYNPO2 TCTN1 TCTN2 TEKT1 TEKT2 TEKT3 TEKT4 TEX26 TIGD4 TIPE1 TMC3 TMEM107 TMEM132C TMEM190 TMEM212 TMEM231 TMEM232 TMEM67 TMPRSS7 TMT1A TNNT3 TOGARAM1 TOGARAM2 TP53AIP1 TP73 TPPP TPPP3 TRMT9B TRPV4 TSGA10 TSNAXIP1 TSPAN1 TSPAN19 TSPYL4 TTBK2 TTC12 TTC16 TTC21A TTC21B TTC23L TTC29 TTLL10 TTLL6 TTLL9 TUB TUBA4B TXLNB UBXN10 UBXN11 ULK4 UNC119B UNC45B USP2 USP51 VSIG8 VWA3A VWA3B VWA7 WDPCP WDR19 WDR31 WDR35 WDR38 WDR47 WDR49 WDR54 WDR93 WFDC6 WNT9A WRAP53 XPNPEP2 ZBBX ZC2HC1C ZDHHC1 ZFP3 ZMYND10 ZMYND12 ZNF157 ZNF19 ZNF20 ZNF214 ZNF273 ZNF396 ZNF440 ZNF474 ZNF487 ZNF497

Column: 41598_2019_48243_MOESM2_ESM.xls-coexpression_AK8_mRNA_expressio-Gene_Symbol
Caption: (LUAD) dataset and identified unique signatures for each AK (Fig. 1a and Supplementary Table **S1**)  Table S1
Genes (474): ABCA13 ABCA8 ABHD12B ACKR1 ACSBG1 ACSF3 ACTN2 ACTR3 ADGB AGBL2 AK7 AK9 AKAP14 ALOX15 ANAPC2 ANKFN1 ANKK1 ANKMY1 ANKRD42 ANKRD66 ANKUB1 APOBEC4 ARMC2 ARMC3 ASCL3 ASTN2 ATP1A2 B9D2 BAIAP3 BBOF1 BBS1 BBS5 BICDL2 BMP15 BPIFB1 BRD3OS BTG4 C1QTNF8 C6 CACNG6 CALU CAPS CAPS2 CAPSL CARF CASZ1 CATIP CATSPERD CC2D2A CCDC13 CCDC146 CCDC148 CCDC157 CCDC159 CCDC17 CCDC170 CCDC181 CCDC191 CCDC24 CCDC30 CCDC33 CCDC39 CCDC40 CCDC57 CCDC60 CCDC74A CCDC74B CCDC78 CCDC81 CCDC89 CCT6B CD164L2 CDC27 CDHR3 CDHR4 CDK10 CDK9 CDS1 CEP126 CES4A CETN2 CFAP100 CFAP126 CFAP144 CFAP184 CFAP210 CFAP221 CFAP263 CFAP43 CFAP44 CFAP45 CFAP47 CFAP52 CFAP53 CFAP57 CFAP58 CFAP61 CFAP65 CFAP69 CFAP70 CFAP73 CFAP74 CFAP91 CGAS CHST9 CIBAR2 CIMAP1B CIMAP3 CIMIP2B CIRBP CLXN CNGA4 CNTF COG7 COQ4 COQ7 CORO2B CROCC CRY2 CWH43 CYB5D1 CYP2F1 CYP4A11 CYP4A22 CYP4B1 DCDC1 DCDC2B DDX18 DENND6B DES DLEC1 DNAAF1 DNAAF11 DNAAF19 DNAAF3 DNAAF4 DNAAF6 DNAH1 DNAH10 DNAH12 DNAH3 DNAH5 DNAH6 DNAH7 DNAH9 DNAI1 DNAI2 DNAI3 DNAI4 DNAI7 DNAJA4 DNAL1 DNAL4 DNALI1 DPCD DRC1 DRC12 DRC2 DRC3 DRC4 DRC5 DRC7 DRC9 DTHD1 DUOX1 DUOXA1 DYDC1 DYDC2 DYNC2H1 DYNC2LI1 DYNLRB2 DYNLT4 DYNLT5 DZANK1 DZIP3 ECT2L EFCAB10 EFCAB12 EFCAB6 EFHB EFHC1 EFHC2 EIF3CL ENKD1 ENKUR EPPIN ERICH3 FAM174A FAM216B FAM47E FAM81B FANK1 FBXO15 FBXO36 FBXW9 FHAD1 FLACC1 FNDC3B FOXJ1 FRMPD2 FSD1L FUZ GAS2L2 GAS2L3 GEMIN8 GLB1L GLIPR1L2 GPR135 GPR162 GRIN3B GRM7 GTF2IRD2 GUCY2F HYDIN ICA1L IFT140 IFT172 IFT38 IFT54 IFT70A IFT74 IFT80 IFT88 IK IL5RA ILDR1 IQCH IQCK IQUB KATNB1 KATNIP KCNA1 KCNE1 KCNH3 KCNJ16 KCNMB2 KCNRG KDM8 KIF19 KIF27 KIF6 KIF9 KLF15 KLHDC9 KLHL32 LCA5L LDLRAD1 LEKR1 LIMS1 LMNTD1 LOC728392 LRGUK LRP2BP LRRC10B LRRC18 LRRC23 LRRC27 LRRC34 LRRC43 LRRC46 LRRC56 LRRC71 LRRC73 LRRC74B LRRIQ1 LRTOMT LYRM9 LZTFL1 MAK MAP3K19 MAP6 MAPK15 MAPK8IP1 MAPRE3 MARCHF10 MCAT MDH1B MED26 MEIG1 MKS1 MLYCD MNS1 MOBP MOK MORN1 MORN2 MORN3 MORN5 MPL MROH9 MS4A8 MYCBPAP NEK10 NEK11 NEK5 NEK8 NELL2 NFATC1 NHLRC4 NMBR NME5 NME9 NOXRED1 NPHP1 NWD1 NXF2B ODAD1 ODAD2 ODAD3 ODAD4 OFD1 OR10K2 OR52N4 ORMDL3 OSBPL6 OSCP1 P4HTM PACC1 PACRG PALMD PCYT1B PDZD4 PEX11G PI16 PICALM PIGQ PIH1D2 PLEKHG7 PLIN5 PPAT PPIL6 PPOX PPP1R42 PRB3 PRR18 PRR29 PRR4 PRSS54 PTPRT PTRH1 RAB36 RABEP2 RABL2A RABL2B RDX RFX2 RGS22 RIBC1 RIBC2 ROPN1L RP1 RPGR RPGRIP1L RSPH1 RSPH10B2 RSPH14 RSPH4A RSPH9 RYR3 SAMD15 SAXO2 SAXO4 SCGB1A1 SCN4B SCRN2 SEC14L3 SEC23A SELENBP1 SERPINB10 SERPINB11 SERPINI2 SH2B1 SIAH3 SLC13A4 SLC15A2 SLC16A11 SLC22A4 SLC23A1 SLC6A5 SNTN SOX10 SPA17 SPAG16 SPAG17 SPAG6 SPAG8 SPATA17 SPATA18 SPATA33 SPATA4 SPATA6 SPATS1 SPEF1 SPEF2 SRGAP3 SRL STK33 STOML3 STPG1 SURF6 SYBU SYTL1 TCF25 TCTN1 TCTN2 TEKT1 TEKT2 TEKT3 TEKT4 TEX26 TIGD4 TMEM107 TMEM151B TMEM163 TMEM190 TMEM212 TMEM231 TMEM232 TMEM67 TNNT3 TOGARAM2 TP73 TPPP TPPP3 TREX1 TSGA10 TSNAXIP1 TSPAN19 TTC12 TTC16 TTC21A TTC23L TTC29 TTL TTLL10 TTLL6 TTLL9 TUBA4B TUBB4B UBXN10 UBXN11 UGT2A1 ULK4 USP2 USP20 VWA3A VWA3B WDR19 WDR31 WDR38 WDR49 WDR90 WDR93 WFDC6 WHRN ZBBX ZBTB16 ZBTB48 ZC2HC1C ZDHHC1 ZDHHC11 ZER1 ZMYND10 ZMYND12 ZNF19 ZNF214 ZNF396 ZNF440 ZNF446 ZNF474 ZNF487 ZNF653 ZSCAN18 ZSWIM2

Column: 41598_2019_48243_MOESM2_ESM.xls-coexpression_AK9_mRNA_expressio-Gene_Symbol
Caption: (LUAD) dataset and identified unique signatures for each AK (Fig. 1a and Supplementary Table **S1**)  Table S1
Genes (484): ABCA13 ABCA5 ABHD12B ACSBG1 ADGB AFG1L AGBL2 AGBL4 AHI1 AK7 AK8 AKAP14 ALOX15 ANKFN1 ANKK1 ANKMY1 ANKRD42 ANKRD66 ANKUB1 APOBEC4 AQP10 ARMC2 ARMC3 ASCL3 ATP1A2 ATP6V1G3 B9D1 B9D2 BAIAP3 BBOF1 BBS1 BBS5 BCO2 BEST4 BPIFB1 BTG4 C1QTNF8 C2CD2L C6 CACNG6 CALML5 CAPS CAPS2 CAPSL CARF CASQ2 CASZ1 CATIP CATSPERD CC2D2A CCDC121 CCDC13 CCDC146 CCDC148 CCDC157 CCDC17 CCDC170 CCDC181 CCDC191 CCDC30 CCDC33 CCDC39 CCDC40 CCDC60 CCDC74A CCDC74B CCDC78 CCDC81 CCDC89 CCP110 CD164 CD164L2 CD24 CDC14A CDC40 CDHR3 CDHR4 CEP126 CEP162 CEP57L1 CEP83 CES4A CETN2 CFAP100 CFAP126 CFAP144 CFAP184 CFAP210 CFAP221 CFAP263 CFAP43 CFAP44 CFAP45 CFAP47 CFAP52 CFAP53 CFAP57 CFAP58 CFAP61 CFAP65 CFAP69 CFAP70 CFAP73 CFAP74 CFAP91 CHRNA10 CHST6 CHST9 CIBAR2 CIMAP1B CIMAP3 CIMIP2B CIPC CLHC1 CLXN CNGA4 CNTF CNTRL CORO2B CRACDL CROCC CYB5D1 CYP2A13 CYP2F1 DCDC1 DCDC2B DEFB124 DENND6B DES DLEC1 DNAAF1 DNAAF11 DNAAF19 DNAAF3 DNAAF4 DNAAF6 DNAH1 DNAH10 DNAH12 DNAH3 DNAH5 DNAH6 DNAH7 DNAH9 DNAI1 DNAI2 DNAI3 DNAI4 DNAI7 DNAJA4 DNAJB13 DNAJC27 DNAL1 DNALI1 DOP1A DRC1 DRC10 DRC12 DRC2 DRC3 DRC5 DRC7 DRC9 DTHD1 DUSP19 DYDC1 DYDC2 DYNC2H1 DYNC2LI1 DYNLRB2 DYNLT4 DYNLT5 DZANK1 DZIP1L DZIP3 ECT2L EFCAB10 EFCAB12 EFCAB6 EFCAB7 EFHB EFHC1 EFHC2 ENKD1 ENKUR EPB41L4A EPM2A EPPIN ERICH3 FAM174A FAM216B FAM227B FAM229B FAM47E FAM81B FANK1 FBXO15 FBXO36 FGF14 FHAD1 FIG4 FKBP6 FLACC1 FOXJ1 FRMPD2 FSD1L FSIP1 FUZ FXYD1 GAS2L2 GIPR GLB1L GPR135 GPR162 GRIN3B GRM7 GSTA3 GUCY2F HACE1 HIPK1 HSF2 HYDIN ICA1L IFT140 IFT172 IFT27 IFT38 IFT54 IFT56 IFT70A IFT74 IFT88 IK IL5RA INTU IQCH IQCK IQUB KANSL1L KATNAL2 KATNIP KCNE1 KCNH3 KCNJ16 KCNMB2 KCNRG KIF19 KIF27 KIF6 KIF9 KLHL32 KNCN KPNA5 LALBA LCA5 LCA5L LDLRAD1 LEKR1 LMNTD1 LOC728392 LRGUK LRP11 LRP2BP LRRC10B LRRC18 LRRC23 LRRC34 LRRC43 LRRC46 LRRC49 LRRC56 LRRC71 LRRC73 LRRC74B LRRIQ1 LRRIQ3 LRTOMT LZTFL1 MAK MAP3K19 MAP6 MAPK10 MAPK15 MAPK8IP1 MARCHF10 MCM9 MDH1B MED23 MEIG1 MNS1 MOBP MORN1 MORN2 MORN3 MORN5 MROH9 MS4A8 MYCBPAP MYH11 NEK10 NEK11 NEK5 NHLRC4 NMBR NME5 NME9 NOXRED1 NPHP1 NSUN7 NT5DC1 NWD1 NXF2B ODAD1 ODAD2 ODAD3 ODAD4 OR5AP2 OR5AR1 OR9G9 OSBPL6 OSCP1 PACRG PAX1 PCDHB1 PCYT1B PDE8B PDSS2 PIH1D2 PLEKHG7 PLPPR3 PLXNB1 PNISR POLR2J3 PPIL4 PPIL6 PPP1R36 PPP1R42 PRB1 PRB4 PRR18 PRR29 PRR4 PTCH2 PTPRT PZP QRSL1 RAB36 RABL2A RABL2B RBM24 REV3L RFX2 RFX3 RGS22 RIBC1 RIBC2 RIIAD1 RNF146 ROPN1L RP1 RPGR RPGRIP1L RSPH1 RSPH10B2 RSPH14 RSPH4A RSPH9 RTN4IP1 RYR3 SAMD15 SANBR SAXO2 SAXO4 SCGB1A1 SCRG1 SEC14L3 SEC63 SERPINB11 SERPINI2 SESN1 SIAH3 SLC22A4 SLC23A1 SLC6A16 SLC9C2 SMPD2 SNTN SPA17 SPAG16 SPAG17 SPAG6 SPAG8 SPANXA2 SPANXC SPATA17 SPATA18 SPATA33 SPATA4 SPATA6 SPATS1 SPEF1 SPEF2 SRD5A2 SRGAP3 STATH STK33 STOML3 STOX1 STPG1 SYNGAP1 TBC1D32 TCTN1 TCTN2 TEKT1 TEKT2 TEKT3 TEKT4 TEX26 TIGD4 TIPE1 TMC3 TMEM190 TMEM212 TMEM231 TMEM232 TMEM67 TMPRSS7 TNNT3 TOGARAM2 TP53AIP1 TP73 TPPP3 TRMT9B TSGA10 TSNAXIP1 TSPAN19 TSPOAP1 TSPYL4 TTBK2 TTC12 TTC16 TTC21A TTC21B TTC23L TTC29 TTLL10 TTLL6 TTLL9 TUB TUBA4B TUBE1 TXLNB UBE3D UBXN10 UBXN11 ULK4 USP2 VSIG8 VWA3A VWA3B VWA7 WDPCP WDR19 WDR27 WDR35 WDR38 WDR47 WDR49 WDR54 WDR93 WFDC6 ZBBX ZBTB24 ZC2HC1C ZMYND10 ZMYND12 ZNF19 ZNF214 ZNF273 ZNF396 ZNF440 ZNF474 ZNF487 ZNF709
